Source: Rummagene, which extracts columns of genes from supplementary tables. Genes are given as human symbols even where the study used another organism, and not in the table's order.

Genes (10): AKAP13, COG6, FGFR3, IL6R, JAK2, MYL2, PHLDB1, PLEK, RNASET2, ZFP36L1
Column: elife-39595.nxml--Candidate_gene
Caption: these are likely to be causal for disease risk; we highlight ten examples in **Table 1**  Ten candidate causal variants, shared as caQTLs across all 10 populations.GWAS information is from the GRASP database (Eicher et al., 2015). See Supplementary file 3 for all caQTL/GWAS overlapsAKAP13JAK2MYL2PLEKRNASET2ZFP36L1IL6RFGFR3COG6PHLDB1

Paper: PMC6335058
